Source: Rummagene, which extracts columns of genes from supplementary tables. Genes are given as human symbols even where the study used another organism, and not in the table's order.

Genes (15): ADAMTS7 KLRC2 TLR10 CAND2 RXRG PAX8 IL2RG KLK4 IL12RB2 CXCR5 BMP5 DLX5 ELAPOR2 CHRNA7 INHBB
Column: 12026_2025_Article_9663.nxml-Table_1-Gene_id; 12026_2025_Article_9663.nxml-Table_1-Gene_Symbol

Genes (57): PCSK1 C1QTNF9B HSD17B14 ACOXL MOV10L1 C8G PXT1 COLEC11 MOXD1 H2BC14 CYP1A1 TPTEP2-CSNK1E IL12RB2 WDR97 NPY4R SCARF1 FER1L5 CCN2 OPRL1 CAPN13 HSPA6 KRT76 CD38 PCDHGA5 GKN2 ZNF114 FXYD1 IL21R FGF12 SMIM11 RGS9BP H3-5 HKDC1 TFEC ADORA1 PCDH15 LY6G6C UBE2L5 DEFB4A CFAP92 MMP9 SPRR1A CLEC17A PRR35 IGFN1 MATN4 PKD1L1 NCAM2 PAX8 RXRG PLIN2 PKHD1 PCDHB11 A4GALT SPRR2F KCNG3 IL2RG
Column: 12026_2025_9663_MOESM1_ESM.docx-4-Gene_Symbol

Paper: PMC12289727
